Gene lists read by software from the paper's tables and supplementary files (Rummagene). Names were converted to human gene symbols, whatever the organism studied; row order is not kept.

Genes (29): ACLY, AGT, ATF1, CHKB, CHUK, CSNK2A2, DAB1, DCK, EPHB2, FLT3LG, GBA1, GPR62, GRIK3, HYAL2, KHSRP, MAN2B1, MC3R, NKTR, NRIP1, P2RY8, PIK3R1, PMVK, POLD3, PRIM2, RNASET2, SI, SLC25A22, SUV39H2, TNFRSF1A
Column: v1.xml-TABLE_1-Gene_symbol

Paper: PMC4528675
